Paper: PMC12622671
Source: Rummagene, which extracts columns of genes from supplementary tables. Genes are given as human symbols even where the study used another organism, and not in the table's order.

Column: painreports-10-e1360.nxml-Table_2-GFAP-positive_AOIs
Genes (18): CLU, CD81, FABP7, FGFR3, LCN2, UBC, SERPINE2, PHGDH, FZD3, HSPB1, NTRK2, B2M, RPL7A, GLI1, VIM, SLC14A1, GFAP, FGF1

Column: painreports-10-e1360.nxml-Table_3-IBA1-positive_AOIs
Genes (72): COL24A1, FGFR2, NUMBL, C1QB, EIF4EBP1, GNAS, RAG2, CCL26, B2M, NT5E, FGL2, LYZ, PPP2R2C, CD81, NEIL1, CD40LG, APOE, RPL7A, MMRN2, CCNE2, CHEK2, SMO, HHIP, FGFR3, SLC2A1, IL11, CD74, POLR2D, FCGR2B, ITPK1, CLU, HLA-DRB1, MTNR1A, UBC, BMP2, C3, CLEC1B, CD320, CSF1R, PLA2G4E, GFAP, VIM, HSD11B1, THY1, S100A8, COXFA4L2, MAPK1, COL4A4, TDO2, NOG, CXCR1, MAP3K7, SKP1, SPRED1, CD63, ATRX, S100A6, TXNIP, FOXA2, SH2D1A, PI3, LTA, APLNR, ITGB8, LIFR, PLCB4, FCER1G, ALKBH3, LGALS1, C1QA, RASA4B, APP

Column: painreports-10-e1360.nxml-Table_4-GFAP-positive_AOIs
Genes (20): S100B, UBB, SERPING1, ATP5F1D, PKM, PEBP1, ALDOA, CD74, C1QB, NEFL, UQCRQ, SERPINE2, NDUFA13, TPI1, CD44, COL11A2, SPTAN1, CLU, PPP2R1A, B2M

Column: painreports-10-e1360-s001.pdf-4-Unnamed_0
Genes (9): LCN2, B2M, FZD3, UBC, CD81, VIM, CFI, HSPB1, RPL7A

Column: painreports-10-e1360-s001.pdf-5-Gene
Genes (19): BMP2, MMRN2, LIFR, RASA4B, CCL26, SKP1, CHEK2, IL11, POLR2D, ITGB8, SMO, TAB1, PPP2R2C, PLA2G4E, EIF4EBP1, COL4A4, MTNR1A, HHIP, MAP3K7

Column: painreports-10-e1360-s001.pdf-6-S100A8
Genes (20): CD320, NEIL1, NT5E, PDGFD, PLCB4, FOXA2, FCER1G, RPL7A, B2M, POLR2J, FCGR2B, COL24A1, ZEB1, CCL13, KRT39, CD40LG, NOG, CD74, ALKBH3, CCL3

Column: painreports-10-e1360-s001.pdf-7-GFAP
Genes (17): CLU, CSF1R, LGALS1, APOE, GNAS, LYZ, S100A6, HLA-DRB1, APP, C3, VIM, C1QB, CD63, CD81, THY1, C1QA, TXNIP

Column: painreports-10-e1360-s001.pdf-8-Unnamed_0
Genes (18): SERPING1, C1QB, PPP2R1A, CD81, DDR1, LAMP2, CD44, SDC4, CD74, CLU, UBB, SERPINE2, TPI1, COL11A2, NDUFA13, GFAP, B2M, PDPN

Column: painreports-10-e1360-s001.pdf-9-S100B
Genes (9): SPTAN1, ATOX1, ATP5F1D, PEBP1, RET, UQCRQ, ALDOA, NEFL, SNCA
